Source: Rummagene, which extracts columns of genes from supplementary tables. Genes are given as human symbols even where the study used another organism, and not in the table's order.

Genes (794): A2ML1, AADAT, ABCA13, ABCA8, ABCA9, ABCG1, ABCG4, ABO, ACP7, ACSL5, ACSL6, ACSS1, ACTL8, ADAM19, ADAMTS14, ADAMTS17, ADAMTS6, ADARB2, ADD2, ADGRF1, ADIRF, ADM, AEBP1, AGBL2, AKAP12, AKR1B10, AKR1B15, ALDH1A2, ALDH3B1, ALOX5AP, ALPG, ALX4, AMDHD2, AMIGO1, AMIGO2, ANK2, ANKFN1, ANKRD24, ANKS6, ANLN, ANO1, ANOS1, ANXA10, ANXA6, AOC1, APOB, AQP9, AREG, ARHGEF6, ARSF, ARSI, ASF1B, ATF3, ATP13A4, ATP1A2, ATP6V0A4, ATP6V1B1, ATP8A2, ATP8B2, AURKA, AURKB, AZGP1, B3GALT2, B4GALNT1, BAALC, BATF3, BBOX1, BEX5, BGN, BHLHE40, BIRC3, BIRC5, BLM, BMPER, BNIPL, BUB1, BUB1B, C11orf96, C13orf46, C1QL1, C1QTNF2, C3, C8orf88, C9orf152, CABCOCO1, CACNA1A, CALML3, CALML5, CAMK1G, CAMK4, CAND2, CASP14, CASTOR1, CATSPER1, CCBE1, CCDC152, CCDC33, CCDC74A, CCDC74B, CCDC85A, CCN2, CCNA1, CCNA2, CCNB1, CCNB2, CCND2, CCR10, CD36, CD40, CD7, CD70, CDC20, CDC45, CDC6, CDCA3, CDCA5, CDH16, CDH2, CDK1, CDKN3, CEMP1, CENPF, CENPI, CENPM, CENPW, CEP55, CERCAM, CFAP45, CFAP54, CFAP61, CFAP74, CFB, CGB8, CHD5, CHI3L2, CHRNA7, CHRND, CHST1, CHST2, CIMAP1A, CIMIP2C, CIT, CKAP2L, CLCA4, CLDN1, CLDN8, CLEC7A, CLIC2, CLPSL2, CLSPN, CNTN3, CNTNAP1, COL13A1, COL22A1, COL2A1, COL5A1, COL6A3, COL8A2, COL9A2, CPA4, CPVL, CRISP3, CRYAB, CSMD2, CSNK2A3, CTF1, CXCL14, CYP1B1, CYP27A1, CYP2S1, CYP3A4, CYP4B1, CYP4F12, CYP4F3, CYP4V2, CYP4X1, DAPL1, DCHS1, DDIAS, DDIT4, DENND2D, DEPDC1, DEPDC1B, DEPP1, DIP2C, DISP3, DLEU7, DLGAP5, DLX2, DLX6, DMBT1, DMBX1, DNAJC12, DNAJC22, DNASE1L3, DOCK2, DPYSL3, DSEL, DTL, DUSP4, DUSP5, DYRK1B, DZIP1, E2F2, E2F7, E2F8, EDN2, EEF1A2, EGR2, EGR3, EID3, EIF3CL, ELMOD1, ENPP1, ENTPD3, EPHA3, EPHA5, EREG, ESCO2, ESPL1, ETV1, EXO1, EXTL1, EYA2, F2R, FABP4, FADS1, FAM111B, FAM131C, FAM174B, FANCD2, FANCD2OS, FBLN5, FCGBP, FDPS, FEZ1, FGD3, FGF18, FGFR4, FIBCD1, FLG, FLI1, FN1, FN3K, FOSB, FOSL1, FOXA2, FOXM1, FOXN1, FREM2, FSCN1, FSD1, FSIP1, FSTL1, FSTL4, FUCA1, FUOM, GABRA3, GABRP, GABRQ, GADD45B, GADD45G, GALNT12, GARIN4, GAS1, GAS2L3, GAS7, GBGT1, GCNT3, GDF7, GEM, GGH, GINS4, GJC2, GLI2, GLP2R, GLUD2, GLYATL2, GNB3, GNG11, GNG2, GNG7, GPAT3, GPBAR1, GPC6, GPD2, GPM6A, GPNMB, GPR156, GPR162, GPR27, GPR3, GPR68, GPR85, GREB1, GSDME, GTSE1, H1-3, H1-5, H2AC16, H2AC19, H2BC10, H2BC14, H2BC17, H2BC3, H2BK1, H3C13, H3C2, H3C8, H4C14, HASPIN, HBEGF, HCAR2, HCAR3, HECW2, HES1, HES7, HGFAC, HJURP, HMCN1, HMCN2, HMGCS1, HMMR, HOXA2, HOXA7, HOXB6, HOXB9, HPGD, HRNR, HS3ST3A1, HSD11B1, HSD17B2, HSPB3, IDI1, IFFO1, IFI44L, IFNK, IFNLR1, IGF2BP3, IGFBP2, IGFBP6, IGFL1, IGSF9B, IHH, IL1A, IL1B, IL1R1, ILDR1, INHBA, INSIG1, IQCN, IQGAP3, IRX3, IRX5, IRX6, ISLR, ITGAM, ITGBL1, ITLN2, JAM3, KALRN, KANK4, KCNB1, KCNH8, KCNIP3, KCNJ11, KCNJ12, KCNJ13, KCNJ2, KCNN1, KHDC1L, KIF14, KIF15, KIF18B, KIF20A, KIF23, KIF2C, KIF4A, KIFC1, KIRREL3, KLHL3, KLHL30, KLHL38, KLK1, KLK10, KLK14, KLK5, KLK7, KLK8, KLKB1, KLRF1, KNL1, KPRP, KRT10, KRT13, KRT16, KRT4, KRT6B, KRT6C, KRT81, KRT83, KRT85, KRT86, LAG3, LAMB4, LAMC3, LCN2, LDLR, LIN7B, LIPG, LMNB1, LOC728392, LOXL1, LPAR1, LPAR3, LRRIQ3, LRTM3, LSAMP, LSP1, LUZP2, LYLDT1, LYPD3, LYPD6, MAB21L4, MAFB, MAGED1, MAMDC2, MAOA, MAOB, MAP1LC3A, MAP2, MARCO, MATN3, MCAM, MCF2, MCF2L, MCM5, MDGA1, MELK, MFAP5, MFNG, MGAM, MILR1, MKI67, MME, MMP13, MMP7, MND1, MSH4, MSLN, MSMO1, MT1F, MTARC1, MTARC2, MUC15, MUC16, MUC19, MUC3A, MUC5B, MVD, MYBL1, MYBL2, MYH14, MYLIP, MYO1G, MYO7B, MYRFL, N4BP3, NAP1L5, NBPF10, NBPF14, NCALD, NCAM1, NCAPG, NCAPH, NCOA7, NDC80, NECAB1, NEDD9, NEIL3, NEK2, NELL2, NGEF, NID1, NKD1, NKPD1, NLGN1, NMU, NOS3, NOSTRIN, NOVA2, NPR1, NPR3, NPTX1, NPTXR, NR4A1, NR4A3, NRARP, NRG1, NRGN, NRIP3, NT5DC4, NT5E, NUDT1, NUF2, NWD1, NXN, NYAP1, OLFM4, OLFML3, OLR1, ONECUT2, OR7A5, OR7C1, ORC6, OSR1, P3H3, PADI2, PADI3, PAG1, PAK5, PAOX, PAPLN, PARM1, PCDH9, PCDHB11, PCDHB12, PCDHB13, PCDHB16, PCED1B, PCLAF, PDE10A, PDE2A, PDLIM3, PDZK1IP1, PEG10, PELI2, PGLYRP3, PGLYRP4, PHACTR3, PHF19, PHYHD1, PHYHIP, PI3, PIEZO2, PIF1, PIR, PKHD1L1, PKIB, PKP1, PLA2G2A, PLAAT4, PLCB2, PLCE1, PLCL1, PLCL2, PLEK2, PLK1, PLK4, PLPPR3, PNPLA7, POC1A, PODXL2, POFUT4, POGLUT3, POLQ, POTEF, PPARGC1A, PPP1R3B, PPP4R4, PRC1, PRDM8, PRKCG, PRLR, PRR11, PRR15L, PRRT4, PRRX2, PRUNE2, PSCA, PSD2, PTGER4, PTGS2, PTPRO, PXMP4, PYGM, RAB36, RAB37, RAB3B, RAD51AP1, RADIL, RAPGEF3, RARRES1, RASGEF1A, RASGRF1, RASSF2, RBM11, RBM20, RDM1, REEP2, RGCC, RGS11, RHOBTB1, RIMS4, RINL, RNASEH2A, RND3, RNF144A, RNF17, RORC, RP1L1, RPL3L, RPP25, RPS6KA2, RRM2, RSAD2, RTL5, RTN1, RUNX2, RXFP1, RYR1, S100A3, S100A8, S100A9, S100P, SAA1, SAA2, SAA2-SAA4, SAA4, SBSN, SCARA3, SCARF2, SCD, SCHIP1, SCN2A, SELENBP1, SELENOP, SELL, SEMA3A, SEMA3B, SEMA5B, SEMA6A, SEMA6D, SERPINA3, SERPINA5, SERPINB10, SERPINB2, SFTPD, SH2D2A, SH2D5, SHCBP1, SIX1, SKA1, SKA3, SLAMF9, SLC12A5, SLC15A2, SLC16A12, SLC16A13, SLC16A14, SLC1A1, SLC22A23, SLC29A1, SLC2A14, SLC38A11, SLC43A1, SLC4A8, SLC5A5, SLC5A9, SLC8A1, SLFN12, SLFN13, SLIT1, SLITRK5, SLPI, SMOC1, SNAP91, SOCS1, SOD2, SORCS2, SOX18, SPAG5, SPATA46, SPATC1, SPC24, SPC25, SPDYE18, SPEF1, SPMAP2, SPOCD1, SPRR1A, SPRR2D, SRPX, SRPX2, SSPN, ST3GAL4, ST6GALNAC3, ST8SIA4, STAC2, STAMBPL1, STAT4, STC1, STEAP1, STEAP2, STEAP4, STMN3, STRA6, STX11, SULT2B1, SUSD4, SV2A, SV2B, SYNGR3, SYT15, SYT17, TAS2R4, TBR1, TCF7L1, TDRD9, TENM2, TERT, TFPI2, TGFBR3, TGM5, THBS1, THRB, THSD8, TK1, TLR1, TMEM139, TMEM156, TMEM37, TMEM74B, TMIE, TMPRSS11F, TMSB15A, TNFSF14, TOP2A, TRHDE, TRIB1, TRIM71, TRIM73, TRIML2, TROAP, TRPA1, TRPM3, TRPM5, TRPM6, TRPV3, TRPV6, TSHZ2, TSPAN15, TTK, TUBA3E, TXNIP, UBASH3B, UBE2C, UCHL1, UHRF1, UPP1, USP54, VAV1, VAX2, VCAN, VEGFD, VEPH1, VILL, VIM, VLDLR, VWA5A, WNT5B, XG, ZBED2, ZBTB20, ZNF22, ZNF221, ZNF222, ZNF253, ZNF287, ZNF354C, ZNF367, ZNF474, ZNF506, ZNF568, ZNF569, ZNF57, ZNF608, ZNF671, ZNF69, ZNF736, ZNF829, ZNF879, ZNF880, ZNF93
Column: media-5.xlsx-Sheet1-Unnamed_2

Genes (279): ABCA12, ABCC3, ABCG1, ACER2, ACKR2, ACSS1, ACTL8, ADAMTS14, ADAMTSL3, ADARB2, ADGRF1, ADTRP, AKR1B15, ALDH1A2, ALDH1L1, ALDH8A1, ALPK3, AMIGO1, AMPH, ANKDD1B, ANKFN1, ANKRD35, APOL3, AREG, ARHGAP26, ARMC12, ARRDC4, ATF3, ATP8B2, AZGP1, BAALC, BBOX1, BCAM, BMPER, C10orf67, C11orf96, C3, C9orf152, CABP1, CACNA2D3, CALML5, CAMK1G, CCNA1, CCSER1, CD36, CD82, CDH18, CERS4, CFAP61, CHI3L2, CHN2, CHRM3, CILP2, CLDN16, CNNM1, CNTNAP2, COL28A1, COL8A2, CPA4, CRABP2, CREB5, CSNK2A3, CSPG4, CXCL1, CXCL8, CYP4B1, DAPL1, DAW1, DENND2D, DHX58, DLG5, DUSP4, DUSP5, E2F2, ECM2, EDN2, EFCAB13, EGLN3, EGR3, ENPP1, ENTPD3, EPGN, EPHA4, EPHA5, EPSTI1, ESRRB, FAM13C, FAM174B, FBLN5, FGF18, FLRT1, FMN1, FOSB, FSTL4, GABRP, GATM, GCNT3, GGT6, GPC6, GPER1, GPR132, GRHL1, GRHL3, GRIK2, HBEGF, HECW2, HES1, IFIT2, IFITM10, IGFBP3, IGSF9B, IL12RB2, IL1R1, INPP5D, IRS1, IRX3, ITGA4, ITGAM, ITPR1, JPH3, KCNIP3, KCNJ12, KCNJ2, KLF4, KLHL3, KLHL38, KLK8, KRT4, LAMA1, LAMB4, LAMC3, LCN2, LDLRAD4, LIPH, LOC728392, LPAR3, LRRN2, LZTS1, MAFB, MALL, MAMDC2, MAP2, MAP3K7CL, MARCO, MME, MMP13, MMP7, MRAP2, MUC1, MUC15, MUC16, MYLIP, NAT1, NCKAP5, NCOA7, NECAB1, NEDD9, NEK10, NFAM1, NFYB, NHLH2, NID1, NKPD1, NLGN1, NOD2, NPTX1, NPTXR, NR4A1, NR4A3, NRARP, NXN, OLFML3, ONECUT2, OSBPL6, P2RY6, P3H2, PADI2, PAG1, PAMR1, PAOX, PAPPA, PAPSS2, PAX5, PCBP3, PDCD1LG2, PDE1C, PDK4, PGCKA1, PHACTR3, PHLDA1, PIEZO2, PLA2G4F, PLCL1, PMAIP1, POTEF, PPM1H, PROS1, PRRX2, PSAT1, PTGS2, PXMP4, PYGM, RAB7B, RADIL, RARRES1, RDH10, RDH16, RHOV, RIMS4, RNF157, ROR1, RP1, RPS6KA2, S100P, SAA1, SAA2, SAA2-SAA4, SCRG1, SEMA5B, SEMA6D, SERPINA3, SERPINB2, SERPINB7, SFMBT2, SH3TC2, SHC3, SIPA1L2, SLC1A1, SLC22A23, SLC38A11, SLC4A8, SLC5A9, SLC6A13, SLC6A2, SLFN13, SLPI, SMIM22, SMOC1, SOD2, SOX9, SPOCK2, SPRED1, SPRY4, ST8SIA1, STK39, SUGCT, SUSD4, SV2A, SV2B, SYTL3, TAS2R4, TCEA3, TG, THRB, TIGAR, TMEM100, TMEM229B, TMPRSS11F, TNFAIP3, TNFSF15, TNNT2, TRIB1, TRIM71, TRPC3, TSHZ2, USP54, VWA5A, WNT5A, ZBTB20, ZMYND8, ZNF100, ZNF253, ZNF365, ZNF396, ZNF474, ZNF506, ZNF829, ZNF880, ZNF93
Column: media-6.xlsx-Sheet1-Unnamed_1

Genes (35): ACSS1, ALPK3, AREG, CAMK1G, CXCL1, CYP4B1, E2F2, ECM2, EGR3, ENPP1, FAM174B, FGF18, FSTL4, GCNT3, GRIK2, IFITM10, IRX3, LAMC3, LCN2, MMP13, NAT1, NKPD1, NLGN1, NR4A3, PAMR1, PIEZO2, PPM1H, RAB7B, SAA2, SERPINB2, SIPA1L2, SMIM22, SPRY4, TMEM229B, ZNF100
Column: media-7.xlsx-Sheet1-Unnamed_1

Paper: PMC10802285
